Paper: PMC10424088
Source: Rummagene, which extracts columns of genes from supplementary tables. Genes are given as human symbols even where the study used another organism, and not in the table's order.

Column: v319.xml-Table_1-Marker
Genes (7): CPA1, LRG1, MUC16, MUC5AC, SPP1, THBS2, TIMP1
